Source: Rummagene, which extracts columns of genes from supplementary tables. Genes are given as human symbols even where the study used another organism, and not in the table's order.

Genes (16): PPP1R15A, PGM1, PKM, SQSTM1, SLC2A1, SLC16A1, MAP1LC3B, GSS, JUN, HK1, LDHA, ATG5, BECN1, PDK1, G6PD, PFKM
Column: 13046_2025_3320_MOESM10_ESM.docx-3-Gene

Paper: PMC11823012
